Gene lists read by software from the paper's tables and supplementary files (Rummagene). Names were converted to human gene symbols, whatever the organism studied; row order is not kept.

Genes (12): CDKN1A, PTGS2, FLT3LG, AXIN2, GNG2, FGF22, IL6, COL1A2, GNGT1, WNT10B, COL4A1, COL11A2
Column: ol-14-03-3445.nxml--Genes_overexpressed_in_group_2_3_4_and_5_compared_with_group_1
Caption: 22, Axin2, IL-6 and Fms-related tyrosine kinase-3 ligand are candidate genes in gefitinib resistance (**Table I**)  Differentially expressed reference pathway (KO) analysis of pathways in cancerGene nameCDKN1ACOL11A2COL4A1GNG13MMP28MMP9PTGS2WNT10BWNT11

Genes (9): GNG13, WNT10B, COL11A2, PTGS2, WNT11, COL4A1, CDKN1A, MMP28, MMP9
Column: ol-14-03-3445.nxml--Unnamed_4

Paper: PMC5588073
